Paper: PMC9335090
Gene lists read by software from the paper's tables and supplementary files (Rummagene). Names were converted to human gene symbols, whatever the organism studied; row order is not kept.

Column: 2021_279360_GIESEN_TABS5_SUPPL.xlsx-IMiD_resistance-Unnamed_8
Genes (10): CAND1, COPS3, COPS4, COPS8, CRBN, CUL4B, DDB1, IRF4, RBX1, UBE2M

Column: 2021_279360_GIESEN_TABS5_SUPPL.xlsx-PI_resistance-Unnamed_8
Genes (7): PSMB5, PSMC2, PSMC6, PSMD11, PSMD2, PSME3, TJP1

Column: 2021_279360_GIESEN_TABS5_SUPPL.xlsx-PARPi_sensitivity-Unnamed_8
Genes (29): ABRAXAS1, ATAD5, ATM, ATR, BAP1, BRIP1, CDC14B, DDB1, DNMT3A, EME2, FANCA, FANCD2, FANCE, GADD45A, GTF2H3, INO80D, MCM3, MDC1, MNAT1, NBN, PARP1, POLM, POLQ, RAD23B, REV3L, SLX4, TOP2B, TOP3A, USP1
